Paper: PMC9513281
Source: Rummagene, which extracts columns of genes from supplementary tables. Genes are given as human symbols even where the study used another organism, and not in the table's order.

Column: mmc4.xlsx-表达量差异统计表-Unnamed_1
Caption: Table S4. Differentially expressed genes in the chicken breast of the prebiotics treatment group and control group
Genes (272): AANAT, ABRA, ACAN, ACTC1, ADAM22, ADAMTS1, ADAMTS18, ADAMTS4, ADAMTSL2, AFF3, AGMO, AICDA, AMPD3, AMPH, APBA2, APOD, APOLD1, ARTN, BCAS2, BFSP1, BLVRA, BMP15, BMP5, BRD2, BTG2, CADM2, CAMK2A, CBLN2, CCDC125, CCDC134, CCL21, CCL4, CDHR2, CENPL, CENPM, CFAP44, CFAP58, CFAP70, CHAC1, CHIA, CHRM3, CHRNA9, CHRNB2, CILP2, CISH, CLCN4, CNTFR, CNTN1, COL12A1, COL13A1, COL22A1, COL9A1, CPEB2, CPXM2, CRB2, CREB5, CRYBB1, CSMD1, CSRNP1, CTAGE1, CWH43, CYP11A1, CYP1A1, CYP2W1, DAW1, DIO2, DLGAP1, DNAJB5, DNAJC22, DRAXIN, DUSP1, DUSP5, DUSP8, EDA2R, EGR1, EGR2, EGR3, EN2, EPX, ESPNL, FAM161A, FBLN7, FBN3, FBXL22, FBXO32, FGF9, FGFR3, FMOD, FNDC1, FOS, FOSB, FOSL2, FOXJ1, FSCN2, FUCA1, GABRG2, GATA6, GATM, GCM1, GDF3, GJD2, GPC3, GPC5, GPER1, GRIA1, GRM7, GRXCR2, GTSE1, GUCA1B, HACD4, HDDC3, HHIPL2, HHLA2, HMGCL, HOPX, HOXD10, HSF4, HTRA3, IFT57, INHBC, IQUB, IRX1, ISLR2, JUN, KCNG3, KCNJ16, KIF18A, KIFC1, KLF6, KRT14, KRT80, LACTBL1, LHFPL4, LINGO3, LIPG, LMO3, LRMDA, LRP2, LRRC10B, LRRC4C, LRRC8D, LRRTM3, LSM10, LY96, LYZ, MAPK11, MARCHF3, MAS1, MAST1, MB, MCM9, MGAT4D, MIDN, MINAR1, MLNR, MMP27, MPP2, MSTN, MSX1, MYBPC1, MYBPC3, NAA80, NAB2, NEIL3, NIM1K, NKD1, NOCT, NPTX1, NPTX2, NR4A2, NR4A3, NR5A1, NRXN3, NSRP1, NT5DC1, NTM, NTS, NTSR1, OCM2, PADI1, PAX5, PCDHGC5, PCYT1B, PDE10A, PDE6H, PEX11A, PFKFB3, PKP1, PKP2, PLEKHH1, PLK3, PNOC, POU2F1, PPL, PPP1R3C, PRDM5, PROKR1, PRRX1, PTGER3, PTK2B, PUS3, PVALB, QPRT, R3HDML, RAB25, RAB29, RASD1, RBP7, RGS16, RGS2, RGS8, RRAD, RRS1, RUNX1, S100A12, S100B, SDK1, SEC16B, SFRP4, SGPP2, SHCBP1, SIAH3, SLC13A4, SLC16A6, SLC23A3, SLC25A25, SLC26A9, SLC35F4, SLC43A2, SLC4A4, SMAD9, SMOX, SNX22, SOCS3, ST8SIA2, STAMBPL1, STC2, STXBP5L, SYNDIG1, TBC1D25, TBXA2R, TC2N, TCTN2, TEKT3, THBS1, TIPARP, TMEM179, TMEM51, TMEM82, TNFSF8, TNIP3, TNMD, TOGARAM2, TRIQK, TRPM3, TRPM6, TTC7A, TXNRD1, UCHL1, UNC5D, UNC80, UQCC5, USP21, VILL, VWC2, WNT7A, WNT9A, WT1, XIRP1, ZAR1L, ZHX2, ZPBP
